Paper: PMC6715524
Source: Rummagene, which extracts columns of genes from supplementary tables. Genes are given as human symbols even where the study used another organism, and not in the table's order.

Column: v1.xml-Table_1-Erasers
Genes (6): HDAC1 ABL1 ZMYND8 PSIP1 SMARCAD1 MDC1
